Paper: PMC10691322
Source: Rummagene, which extracts columns of genes from supplementary tables. Genes are given as human symbols even where the study used another organism, and not in the table's order.

Column: RA-013-D3RA06537E.nxml--Samples
Caption: of the samples but also increased their antioxidant capacity when compared with astaxanthin alone (**Table 3**)  Antioxidation activity of astaxanthin/kaempferol co-encapsulated nanoparticlesAK1AK2AK3AK4AK5Ascorbic acid
Genes (5): AK3, AK5, AK2, AK4, AK1
